Paper: PMC5862561
Gene lists read by software from the paper's tables and supplementary files (Rummagene). Names were converted to human gene symbols, whatever the organism studied; row order is not kept.

Column: v1.xml-Table_1a-Gene
Genes (5): HLA-B, HFE, VEGFA, UGT1A1, ABCG2

Column: v1.xml-Table_1b-Gene
Genes (7): FGFR2, KDR, VEGFA, HIF1A, ABCG2, CXCL8, NR1I2
